Paper: PMC11793774 (part 15 of 25)
Gene lists read by software from the paper's tables and supplementary files (Rummagene). Names were converted to human gene symbols, whatever the organism studied; row order is not kept.

Column: ppat.1012456.s012.xlsx-AT2-Unnamed_0
Genes (272): FAM20A, GPRIN3, IFI6, GALNT13, SLC3A2, SERPINA3, NTN4, EPAS1, DDX5, USP9Y, NOAZFP, MINDY4, ICAM1, LGALS3, CHST1, PDE4D, PLIN2, FILIP1, CD36, ATP8A1, CLMP, CCDC141, CSRNP1, GPRC5A, ADCYAP1, MT-ND3, INMT, PIGR, NFKB1, MUC20, IFT57, RPL35, ZFP36, ZNF506, UBB, ROS1, MAML2, SGPP2, MUC1, PMAIP1, ZBTB20, RALGAPA2, DDX3X, MAGI1, BNIP3, PGC, TUBB2B, CCL20, JUND, ZFAND5, HSPB1, ITPR1, RNF220, C1GALT1, HHIP, ZNF704, PIBF1, ELAPOR2, GSTA1, PIM3, CES1, ZNF385B, MALL, SLC34A2, LMO3, ADIRF, MT-ATP6, MT-ND4L, RAP1GDS1, CDK2AP2, ARRB2, KAZN, COL4A5, TMEM108, AQP3, MGLL, CXCL16, OMA1, VMA22, SDC4, PDIA3, MT-ATP8, CCN2, SLC28A3, CA12, DUSP6, SOD2, CEBPB, IMMP2L, SOCS3, PTPN13, SAT1, MICB, KLF6, ZC3H10, HMOX1, UBE2S, GJA1, EIF4A1, ARHGAP24, MECOM, RNF145, TBC1D5, TNC, DIS3L2, SCIN, KRIT1, IER5L, GPC5, HEXIM1, TMED4, PRKG1, ITGA2, MYC, MT-ND2, MAST4, RAPGEF5, BAG3, SPRY1, KIF13A, FOXA2, SCML4, UAP1, TMTC2, PEBP4, VEPH1, MZT2B, PDLIM3, PRKD1, DDAH1, USE1, SLC22A3, PPP1R12B, DBI, OSBPL10, ACSL4, PDIA5, ZBTB16, BTG2, CADPS2, RGCC, SQSTM1, FAM184A, ID2, CXCL3, KRT19, JUN, CD47, BCAM, EIF3L, ATF3, NRP1, AGK, RABGAP1L, OS9, PRSS23, SRSF5, SAMTOR, CHCHD2, EPHA2, JUNB, GSTT1, ARSJ, LDLR, NAB2, IFRD1, MCL1, CAPN2, ENTPD3, ARNT2, PPDPF, S100A6, STMN1, MT-CO1, GALNT12, HMGCS1, CHPT1, PLK2, KRT16, ENPEP, UCN3, ADORA2B, ELF3, FOS, RPSA, SPIDR, MBD5, GADD45B, MGST3, PDLIM2, PFKFB3, INSIG1, EIF3G, FNIP2, KLF10, TAFA2, ODC1, TCIM, GLI3, CDKN1A, RPL22L1, CCN1, TRIB1, C3, HSP90AA1, FOSB, FADS1, CDH18, SERPINE2, FAU, KLF4, RBPMS, SERPINA1, EGR1, IDI1, NPC2, ALDH1A1, G0S2, HBB, ACAD10, AQP5, G3BP2, DUSP1, PRDX6, CD9, HBEGF, NFKBIA, EFEMP1, ZC3H12A, SPARCL1, MT-ND4, HYI, RBMS3, PHACTR1, S100A1, HSPA5, S100P, MSMO1, DNAJB1, LAMP3, MT-CO2, B2M, GRB7, CXCL17, NR4A1, C4BPA, RGS16, NENF, SGK1, SERTAD1, MT-ND5, P4HA3, CD74, IER3, CYFIP2, RRAD, ANXA1, ATP1A1, SELENBP1, MT1E, TNFRSF12A, ATP11A, ZNF503, TRIM5, ASPH, EZR, ASAH1, PPP1R15A, MT-CO3, ASPSCR1, AUTS2, ETV1

Column: ppat.1012456.s012.xlsx-B_cells-Unnamed_0
Genes (1198): IL2RG, FCHO1, CRIP2, RPS21, CCNH, ZBTB21, SSBP1, SZRD1, SLAMF1, IMMP2L, ARL6IP5, PHF2, SPSB3, PSMA1, ZNF581, ATP1B3, PRKAR1A, DHRS7, MAN2A1, WWOX, MT-ND5, RAPGEF1, BZW1, EFHD2, SFTPC, ASL, SQSTM1, DCLRE1C, MYADM, IMPDH2, UBA52, YWHAH, BTN2A2, CDC25B, HSPH1, THUMPD2, GTF2I, H1-10, INKA1, CD74, TAPBPL, SOCS3, SP140, ATP10D, CAPZB, APBB1IP, DUSP2, AHNAK, TBC1D14, CBX4, FTH1, FCER2, METTL26, ORAI1, LRRFIP2, SOCS1, GAPDH, SSBP2, RPL37A, PLEKHF2, CNTNAP2, LPGAT1, DUSP4, ANXA5, MAPK1IP1L, CAV1, CEP85L, NDRG1, MAN1A2, SLC3A2, ZNF22, CDK17, VPS4A, ANTXR2, ISCA1, FGR, SMARCA2, POLM, ZRANB2, WIF1, PLEKHG1, CD48, PTPN2, LYST, DIAPH2, KPNA2, TIGIT, HSP90AA1, TBC1D9, DENR, FCN3, CSRNP1, MTIF2, DEPP1, ARRB1, CAPG, SSBP4, RBM41, ZNF7, USP9X, TSPYL2, TIGAR, SYNE2, ARID5A, DOCK10, TOX2, BCL2L11, CFLAR, ADD3, RRM1, CHN2, EIF2AK3, ACAD10, GPBP1, H2AC20, SNRPC, HHEX, ARAP2, WASHC4, SPPL3, DIPK1A, EIF4B, TOX, SCAF4, RABL6, CTPS1, UBE2L6, ERICH1, PRDX2, MT-ND4L, DCN, ESYT1, ABHD16A, SCPEP1, DIAPH1, SPECC1L, GABARAPL2, ELF1, SPATS2L, TASOR2, RPS8, CCL5, FMNL3, CDIPT, MAP4K4, EMILIN2, PSAP, ZNF701, FAM177A1, DEDD2, MKNK2, SERPINB9, SHMT2, RPLP1, ARID2, VOPP1, COMMD10, FOXO3, BORCS5, HVCN1, LRRFIP1, RILPL2, PAX5, ECHDC1, KLF2, RAB5A, PKN2, PPDPF, IMP4, PSMB6, ERGIC1, RPS29, IFI16, GGNBP2, BLNK, SLC25A3, DENND4A, RHOBTB1, ZNF512, SLBP, ARHGAP17, ZNF385A, PTPN12, DISP1, ACAP3, TBC1D10A, UTY, CD44, DPYSL2, MYDGF, SDHAF4, ZNF296, PMVK, BANK1, ARF4, SLC2A3, GIMAP7, HMGN3, SERTAD1, DPH1, SSU72, TMEM238, RFLNB, SLX1A, CD79A, UBE2J1, CR2, TNRC6A, ITGAX, FOXJ3, FAM81A, SCML4, RPL9, KHDRBS2, NEDD4L, CCNL1, DBNL, MAP7D1, AHI1, PIK3IP1, ARF6, ST3GAL5, RPL24, ST6GALNAC5, SLC7A5, TMEM273, RHOT2, RASSF5, DNAJB6, CD80, NT5C3A, FCGR2B, CCNG2, CBX1, MYO5A, DYNLT1, PCNX4, PDCD4, ELL2, ANO10, PLIN2, PLTP, RPS9, CCR6, PIM3, EIF4A2, FOSL2, CD72, KLF10, SAT2, ZYX, TUBB, HMGB2, FAM133B, EIF3K, ARHGAP1, MAP3K8, AEBP1, DDX39A, QKI, TBC1D10B, DARS1, MYO1F, ARHGAP32, ATF3, HCK, CYCS, PTP4A1, STAT1, HSH2D, COMMD6, PDE4B, GPX4, APOBEC3H, ST6GAL1, VPS13C, NCOA3, KMT2E, DGKG, GMFG, NFKBID, RPN2, CD19, SFTPB, PNKP, PPFIA2, COG5, ATF5, FNBP1, CNST, TREML2, RGS5, CD9, MINDY4, PAF1, IER5L, CENPF, GIMAP6, RGS16, TMEM154, NET1, KLHL8, XKRX, ARMC2, TPD52, TMEM201, RPL18, ZFP36L1, AMZ2, ZFP36, ZNF528, TOB2, IQGAP2, PGK1, TNFRSF1B, ELOA, FES, ARL15, ODC1, ZNF609, PLSCR1, CUL3, ARHGDIA, SLC9A9, CUL9, SLC38A2, HSPB1, CIITA, SELENOK, PMAIP1, CMTM6, BASP1, FUOM, MRPL23, REEP3, ESYT2, MT-CO3, VSIR, WIPI2, DBI, CBFA2T3, TES, ST3GAL6, PRKX, TBC1D24, ITGB1, KBTBD8, PHPT1, TREX1, TXNRD1, ANXA4, NIBAN1, SERP1, CD63, CD1C, CARD11, RP9, ERO1B, SPAG9, TESC, PYCARD, GNA13, NFIL3, TMSB10, STX4, NR4A3, TALDO1, GPR132, RAP1A, DDRGK1, RIN3, MYL9, ACAP2, PLPP5, KDM4B, SRSF9, MT-CO1, LMNA, CAPN2, CDV3, RHOH, ARHGAP15, CD3D, OAS3, CHD3, PRRC2C, SIRT2, DNM2, IFRD1, PPM1J, MXD1, LMO2, TMEM100, SLC16A3, CD200, SLC36A4, EHBP1L1, KDM6B, EMD, MT2A, APOBEC3D, GTPBP8, FAM111A, PEBP1, CST3, PRXL2C, SEC61A1, ETF1, IKZF1, ANXA2, CLEC17A, SRSF7, TPM4, DRC9, TENT5C, ESAM, ZNF292, TGS1, CXCR5, RIC1, PLBD1, HEATR6, CSNK2B, ADIRF, PLEKHM2, PSMB9, SEMA4A, SEPTIN7, LYN, UBE2E2, NFX1, MT-CYB, ZNF493, GIMAP8, HSPA5, IL21R, DDX50, NIN, P2RY8, SYPL1, PDCD1, TFAM, RUNX1, PLXNC1, ZNF821, TCL1A, RPIA, ADIPOR2, STAP1, RASSF2, RAMP3, ZFAND5, CREM, CDKN1B, CCND3, S100A4, RUBCNL, GPR65, AGER, MTSS1, TMEM263, NXF1, DDX3X, SLC29A1, TCP11L2, CTSS, KLF3, PARP8, PTPN1, MAPRE1, IFI27L2, ZNF267, MSMO1, NUAK2, BEX1, CDK5RAP2, NUDT4, ITPR1, CASP1, BACH2, TAGLN, ID3, SNX29, MCL1, COX17, LNPEP, PHF14, PPP1R15A, PFN1, EPAS1, ANXA7, MAPRE2, PDK1, CCDC50, ARL8A, INF2, DNAJC9, YWHAZ, SPAG16, PSMB8, CEBPZ, CLEC2D, ADGRG5, HNRNPDL, ZEB2, VCPKMT, MAP4, SP110, RCBTB2, MVB12A, LCP2, SH3BP1, AFF1, ETS1, PSMB10, PTK2B, DYNLL1, STYXL1, ANXA1, PIK3CD, HS3ST1, DNAJA1, TUBB6, SASH3, TRIM28, CMTM8, HSD17B4, RNASE6, PCMTD1, CTSB, FAM53B, MFAP4, THUMPD1, ASB2, TGFBR2, HNRNPA0, DUSP1, CDKN1A, GON7, PSME1, CASP12, SIVA1, PITPNA, PTPN22, AMD1, GZF1, ST6GALNAC3, PITPNB, DMXL1, GADD45A, TMEM245, KIAA0040, SYTL3, RPS4Y2, ATM, NCAPH, MPZL1, GRK3, S100A6, POU2F2, RPS28, CMTM7, DNTTIP2, NRGN, BCL2A1, ABHD17A, ATF4, TRIM13, DYNLRB2, AREG, GPR183, RFX3, SATB1, LPCAT1, SEPTIN6, AGO2, GIMAP4, EGR1, KLF16, ARL5B, SLC39A10, FAM120B, YPEL3, TMEM268, OSBPL8, SLC44A2, KDM4C, PRDX6, SLC25A28, TNFRSF14, WHAMM, SP100, CD86, CD37, MT-ATP6, UBE2V2, HIVEP1, SHISA5, ADIPOR1, ZNF75A, NR4A2, TBPL1, TSC22D3, BTG3, SETX, HPGD, TMEM243, FIS1, LTBP4, MGAT2, PLP2, ABHD17B, EGFL7, SDC4, RPSA, NUDC, DUSP5, GAB2, PLEKHA1, SOX5, EIF4G3, GNS, PRDX5, PER1, PTDSS1, LY86, BTLA, ANK3, RASSF6, MAML2, LMF1, TGFB1, S100A13, OSBPL10, RGS9, STRAP, NUFIP2, SLC25A43, CUL1, PLAAT4, TANK, PIKFYVE, OXR1, MAML3, HSPD1, TNS3, CCNI, ELL3, RUNX2, LARP7, ARL4D, TRMT1L, SLC66A3, CACYBP, DNAJB1, UBE2I, MAN1A1, OFD1, DNAJC2, GRK5, MDGA2, ALCAM, TMEM123, GPHN, SEC11C, MT-ND4, TAGLN2, BMP2K, VAV3, MPP7, TYK2, FCRL3, NFKB1, TLE1, SAMTOR, ATP6V1G1, CYBB, BRD4, RASGEF1B, S100A2, TMEM256, PREX1, RAB11FIP1, SRP14, DENND6B, DLGAP1, PAPSS1, MT1X, TMEM248, SOX4, CIRSR, CYFIP2, PNPLA8, CXCR4, CD151, TNIP2, GTF2H5, RASSF3, TBL1X, CCNG1, CASP4, DENND11, ARRDC2, FCHSD2, CD79B, MGME1, FBXL12, IL16, POT1, MYO1C, KANSL1L, SIK2, TRAPPC10, MAP4K1, EZR, CKS2, TRMT112, SPMIP1, FCRL5, SHISAL2A, PDE3B, PNISR, LRRC59, CYRIB, PALM2AKAP2, YDJC, AGBL2, CEPT1, RAB31, CD81, HSCB, GOLGB1, RNF215, ABTB2, UBB, MBNL1, CCDC32, IFI30, GGA2, FMNL1, TIMP1, RRP7A, ARID1B, SPTAN1, SLC2A4RG, PRDM2, RPS20, ZBTB7A, CYB561A3, H2AJ, EIF3H, CALR, IFT57, ZGPAT, EYA2, RPL10, CD83, FURIN, ZC3H10, OSBPL11, S100A1, NCOR2, RPL19, CD38, MT-ND2, GRK2, GPCPD1, SLAMF6, CSRP1, NFU1, CEP135, PCBP1, WDFY4, RHOG, SELL, IKZF3, GAS7, NFATC1, SLC20A1, HPS3, CSDE1, G3BP2, IRF9, TSC22D2, TMEM131L, CD82, JUNB, SFPQ, PYROXD2, TXNIP, GSPT1, RGS14, CAVIN1, LTB, ARF1, ANXA11, IRF2BP2, PARM1, SSR3, ARHGAP27, FGD6, RUNX3, NUFIP1, BEND5, PIK3CG, DIP2B, GPANK1, PLEC, SLC39A3, STMN3, GPRIN3, LSP1, METRNL, CAST, SLC11A1, TAMALIN, ACP5, B3GNT7, TIPARP, R3HDM4, EEF1B2, RAMP2, PECAM1, CD69, CEMIP2, JUND, MAP3K2, FCMR, ACOT7, APBB2, IQCB1, RNF144A, PNN, VPREB3, CCDC88C, RESF1, MT-ND3, PGLS, MTCH2, BCL2, MEF2D, TTC24, EBF1, TRIM22, RB1, MT-CO2, SESN1, ADGRE5, SSPN, SEL1L3, TMEM127, SORL1, CAP1, RAB30, TUBA1A, STRADA, JUN, AP1S2, STAT4, ZNF331, HOPX, CDIP1, DEXI, RBM33, RNASE1, RPL22, CLASP2, RHOF, FAM89B, PELI1, CCT7, NCF1, KLF12, SRGAP2, ELMOD3, RPL12, RBM42, GNG7, BCL11A, ITGB7, SUB1, HSPA8, AGPAT3, BNIP3L, TYROBP, UCP2, SLC4A7, TRIM8, GPSM3, RPS5, CD274, RPS24, FAM174C, CLINT1, USP36, ACTB, NT5C, RFTN1, IL4R, TAGAP, PVRIG, DHX58, ABLIM1, PTP4A2, RGCC, RTN4IP1, BHLHE40, NEK6, TNFAIP3, RPS12, FRRS1L, CD3G, PRDX1, HERPUD1, CDK2AP1, PBXIP1, CDK2AP2, YPEL5, SLC25A37, GPR155, ZNF318, NXT1, COPS6, CD8A, ZCCHC7, FAM3C, NCLN, ANG, COPE, OS9, AFF3, SMC6, NAA35, GUK1, TPI1, VAPA, ZNF160, SBDS, CHORDC1, AP1M1, ITGA4, SARAF, MOCOS, MT1E, PAGR1, PEA15, LCK, LUC7L3, TSPO, GPBAR1, ADAP1, BORCS8, NFKBIB, SDCBP, BRD1, RARA, LSM10, EIF4A3, ITGB2, CD22, NAF1, KIFBP, IL10RA, RPL35A, UNC119, SRRM1, MGST3, ATP2A3, NICOL1, KCNMB4, FOXO1, ZBTB1, MYO1E, MGLL, LONRF3, PAK3, ACO2, REL, AKR1B1, KDELR1, EXOC4, RPL28, EEF2, HNRNPA1, DIS3L2, PURB, ZBTB32, CDC16, TMOD2, RAN, ADAM19, LDHA, PSME2, TRAF3IP3, MGP, AKAP13, RPRD1A, SPTBN1, ZNF800, CRTC3, PIK3R6, EPSTI1, TNFRSF13B, TNFRSF10B, MTHFD1, BICDL1, SMAP2, RFC4, SLC15A2, GLIPR2, RNF19A, JCHAIN, MT-ATP8, N4BP1, TBCC, ATG101, NUDT22, TIMP3, TIA1, METTL21A, CD180, CD58, RNASET2, RGS1, FHL1, DYNC1H1, CHTOP, VIM, RIPOR1, PDLIM1, BTG2, SRI, TXNL4A, DERL3, MAP3K11, FMO5, RHOB, RPS4Y1, NRROS, SESTD1, INPP5F, RAB11A, CEBPG, FCRL1, UBE2S, RPL23, USP37, ALOX5AP, ADH1B, RGS2, BTG1, ELOVL5, SMIM14, CNDP1, BRD9, DENND2D, FOSB, CWC22, DNMBP, S1PR1, MYL12B, RPS26, SPARC, ARHGEF7, SYK, ABHD3, CRIP1, RASGRP1, PAK2, MACF1, MARCHF3, ZNF107, PTPA, FKBP5, EEIG2, PPM1K, FOS, SAMD9, FDX1, LEPROTL1, CST7, VPS41, NPAT, UBLCP1, BCL7C, MYLIP, RBMS1, HSPA9, NBN, LRIF1, MOB4, JAGN1, ATP6V0A1, TOMM20, HP1BP3, VAMP3, EMP3, SAT1, ABCC4, RAP2B, TCF4, PNPLA2, IRF5, RPL3, SLC15A4, RICTOR, MYO1G, SRGN, VDAC3, LIMD2, VPS36, GNB2, GSTP1, RPL8, CELF1, GSN, TBCB, ATP9B, GRN, YBX1, COXFA4L3, ATP2B1, TERF2IP, PTPN4, SCIMP, CCDC9, LATS1, FCRLA, U2SURP, TOB1, TSC22D1, EAF2, NFKBIA, RNASE4, RNF11, PLK3, B3GNT2, IL7, LYPLAL1, ISCU, CSK, ZFP36L2, PRKCH, FAU, TBX21, WIPF1, CFD, BIK, DNLZ, POC1B, ANKRD33B, GNL2, RERE, FRG1, STAMBPL1, MRPS6, ACTG1, CR1, RABGAP1L, TTC14, SNX5, KHDRBS3, CYB5R3, CD40, FLNA, PDE4A, S100A10, RPL7A, EVL, RPS23, BCL6, PFKFB3, ATP1A1, BLOC1S2, DNPH1, POLD4, LGALS3, SELENOH, RSBN1L, CHCHD7, MCTP2, KLF6, CALD1, FBXO33, SNAPIN, CCR7, MT-ND6, USP48, ABHD4, JAZF1, MEF2C, RNF139, NR4A1, PZP, EIF4G2, MRPL44, PTPRC, EDEM3

Column: ppat.1012456.s012.xlsx-Bronchial_vessel-Unnamed_0
Genes (1252): ADCY4, CCDC174, ADORA2B, RPL36AL, FAM167B, HS2ST1, TCIRG1, PLSCR1, DPH5, IMMP2L, OSBPL2, YPEL2, WSB1, ARHGAP24, OAS3, SLC25A43, ABHD5, ARAP3, PIP4K2A, ACAP2, ITPKB, FGL2, RIGI, APBB1IP, BCAS2, PLEKHF2, UIMC1, CANX, RIN2, YAP1, PDE4D, BMP2K, UBB, BCORL1, GNB1, ASAP1, RCOR1, DLC1, ELOVL5, ABI2, SHOC2, NFYB, CD99L2, SNF8, LARP4B, ITPR1, KLF3, SF3B1, CDC42EP4, SLC66A2, CAVIN1, SYNRG, PRPF40A, NEDD4L, HIP1, PXDN, SMURF1, CYTH3, NTN4, SH3BP5, RPUSD4, ZNF493, ATP6V1H, PLEKHG2, STXBP1, AP2M1, MCPH1, HOPX, CLYBL, IFIT2, DUSP5, NOVA1, CYB5R3, TARS3, BLTP3B, BST2, TSHZ3, STARD9, SUCLG2, ERGIC2, CD40, KATNBL1, SMURF2, PSMD11, MYLIP, KPNA3, SMYD3, TGFBR3, PSMA7, KITLG, PGGT1B, NTRK2, MEPCE, DTNBP1, GGNBP2, YIPF6, PLCL2, LTBP4, RSU1, ASXL1, GMFG, NPR1, CD300LG, EHBP1, STC2, CCDC91, SATB1, MBTD1, TIE1, SCAF4, SETBP1, ADIPOR1, PIKFYVE, DCAF15, LARGE1, CD38, RPL15, SRGAP1, ICA1, ADAMTS6, HSD17B11, CPPED1, EIF4A3, RAB5B, NR4A1, CD200, SLFN5, TRIB2, FBXW8, REV3L, RNF19B, INTS9, UBE2W, MBNL1, KDM4C, DNM3, STIM1, PTTG1IP, PSMC5, ILKAP, EGFL7, KLF6, PSMA2, UBAC2, RTN4, ZBTB16, PDZK1IP1, ATE1, MAPRE1, MDFIC, DDX3Y, PDE7A, KRAS, TRIP10, AMZ2, IFNAR2, TTC7B, THSD7A, MTM1, SBNO1, ATXN7, TNIK, CYTH1, LRBA, SLC10A7, ZFP90, PRRC2B, CA4, DHX15, RBPMS, BARD1, ARL2BP, RASA3, PLK2, TIFA, CCT6A, MRTFA, ADAM19, TBL1XR1, ADAMTS9, CAVIN2, RAB21, ZBTB1, MAP3K6, SELENOT, ABCB1, ICAM1, PEX3, IGF1R, TCEA1, PDLIM1, CD34, B4GALT5, PRX, CNOT2, GIGYF1, EIF3G, ZNF143, GPR155, CWC22, SULT1C4, FXR1, H1-4, VIPR1, TBC1D24, TALDO1, RNF13, TRERF1, CDC27, ATP5PF, ZSCAN18, ATP10D, GOLIM4, KLF12, NDRG1, RCSD1, BANK1, TM9SF4, AVL9, PZP, MSH6, APOE, PSMG1, METTL25, VPS13B, MDN1, ELP3, LMBRD1, HMBOX1, TMEM131L, PAPOLA, HERC4, USP10, ABLIM3, PRKCH, GSN, BAG6, BRWD1, MT-CO1, KLHL18, JAK2, CS, DNAJC25, TNFRSF10A, PACS1, USHBP1, USP31, CWF19L2, GSTP1, H2AJ, TTLL5, LRMDA, SMG1, OST4, UBE2E2, RANBP17, NCKAP5, LIMCH1, NT5C3A, PLEKHB2, RAB24, NIPSNAP2, DELE1, EXOC6, ZNF335, ALDH3A2, RPS17, RHEB, ST13, CYFIP2, RPS6KA5, RABGEF1, ZC3H11A, AHDC1, SNAPC3, LRCH1, KIT, DLG1, TMBIM6, SH3D19, STX7, HDGFL3, RAD51B, MAGI1, PFKFB4, RPN1, DENND2B, STK17A, EGR1, NRIP1, RGS7BP, ING3, CCDC12, EIF3M, WHAMM, EML1, COL4A1, HELQ, DMTF1, SLX1A, HNRNPH3, DCTN4, SGMS1, ZFP36, AHSA1, TBC1D22A, NUP107, PM20D2, PNRC2, BRD4, GAPDH, LRRC40, RNMT, SESN3, NT5DC1, SARAF, PER2, DYM, DNTTIP2, FMNL3, STXBP4, ARHGEF1, LMNA, BTN2A2, KLF13, CAMK2A, DENND1A, GUCY1B1, HYAL2, TMEM140, DYNC2H1, TMEM123, HNRNPL, RC3H2, NAV1, TSPO, ARID1A, SUCO, MYO1D, CEP170, RPS26, ARHGAP6, CBFA2T2, PDZD2, TMEM259, DHX8, YJEFN3, FERMT2, SLC4A7, PPP2R2D, BMPER, FAM53B, SON, NR5A2, CAMK1D, DAPK3, RPS18, EIF3H, CCSER1, YIPF4, COBLL1, TXNIP, PPP2R3A, EFCC1, ZNF148, ARB2A, KANK2, KDM7A, BTG2, JAZF1, EWSR1, TPCN1, GCNT2, MIF, NFATC3, MED27, FBXL7, SSBP3, RBM7, SMARCC1, DRC8, ST6GAL1, CCDC50, ZRANB3, EVC2, CASP7, TUBGCP3, WDR72, MAML2, APH1A, PNN, PRIM2, RPS6KA3, STT3B, STK38, NFKB1, ARID4B, IL4R, HEATR6, TEX264, SEL1L, EIF2S1, MYH9, ZNF521, IRAK3, ZNF395, APOD, PRCP, RAPGEF2, ERP44, MAN2C1, CD63, DLL4, HSPA8, ARHGEF7, MFAP4, RAMP2, ITPR2, DDX5, MT-ND6, B2M, STK24, KLF4, ATN1, FGFR1OP2, RAB3GAP1, RGS6, NR1H2, MRPL42, TSPAN6, SLC6A4, TMA7, TNRC6C, FZD6, PCGF5, ZFAND3, RNF125, RBM39, MNAT1, PHC3, MGRN1, POLR3A, ZNRF3, SH3PXD2A, NSD2, MAD1L1, SYPL1, WIPF1, TCP11L2, CDKN1C, FARS2, ABCC8, EXT1, TSC22D2, HSPA4L, JMJD1C, RFTN1, KLHL28, EPHB1, SETD2, PNISR, LMCD1, OFD1, SRFBP1, SLC35D1, FKBP1A, ARHGAP31, GPRC5B, DGKD, PAK2, CASD1, VCAM1, USP9X, MIA3, ARID1B, DOCK1, PICALM, TNFSF12, PWWP3A, BACH2, DPY19L4, GAS6, NRXN3, CSNK1G1, ARHGAP15, PJA2, NIPBL, RRP12, PTPRD, CLDN5, CD59, WWC3, SLF1, MBD3, ST8SIA4, BCL2, CCND3, TCERG1, ARGLU1, PTAR1, ECPAS, NIN, MEF2C, HIVEP3, JARID2, ADAM17, LYST, SORBS1, USF3, CNOT6L, FAM241A, MAPK3, SSH2, FABP5, RFX7, CST3, CTNND2, MARCHF7, ARID5B, NABP1, GALNT2, SLCO2A1, A4GALT, LYN, RANBP2, FAM107A, RELA, PHACTR1, FAAH2, ZHX2, FDX1, PPP1R9A, GIGYF2, CCM2L, PANK3, SKAP2, PLCG2, ZNF800, EVA1C, DNAJC10, RPH3AL, SRSF2, CTIF, RPL13, STX2, RABEP1, TMEM50A, KLF2, FHOD1, ARHGEF3, UVRAG, GGPS1, RPL22L1, SPAG16, HSPB8, NAV3, BCL2L1, PRMT3, HECTD4, DNAJB12, DYNLRB1, NSMCE2, IFI27, STAMBPL1, RPS6KA2, STK3, ABCA1, LRRC36, THRB, PLAA, RMC1, TRIR, STK38L, ASAP2, ZNF92, KCTD9, CDK14, KAT2B, EIF3B, BCL7B, FOXP1, XRN1, NKTR, MYCBP2, FAM135A, RNF213, FOSB, ESCO1, H1-10, COG5, LCMT1, GTF2E2, MT-CYB, RNF115, TBC1D9, AMOTL1, SVIL, SH2D3C, MSI2, ACO1, RNGTT, SGSM1, OAZ1, ABHD18, NUP210, TMEM51, TACC2, SMC6, OSMR, ZBED1, CDYL, CACHD1, PPP3CC, APOL4, TMEM41B, PPFIBP1, TSPAN9, CHST11, EIF4E, MCF2L, ROBO2, ACSL3, PDK3, WLS, CCND1, SMAP2, CTSS, ITIH5, ACVR1, CEP85L, SUSD6, GRK3, ITGA9, NCALD, PRKACB, PRKCB, CERT1, PPP2R5A, VGLL4, PIP5K1B, LFNG, DOCK9, FAM13B, NDST1, PTPRN2, TBC1D9B, MFNG, GDAP2, ITGB4, RPLP1, LAMA4, PPIB, ZEB2, TPI1, ZYX, IFI27L2, NHLRC2, MAFF, GNB4, AKT3, SORT1, FAM171A1, MCC, DOCK8, STARD13, PAK4, KANK3, STX16, ETS2, AGER, PTPRG, PARP9, DENND1B, TCF4, FHIT, MOB4, AIDA, DEK, MED4, EMP3, TRIM28, PRTG, BIRC3, ATAD1, RAPGEF1, BTF3L4, CEBPD, MACROD2, RIPOR2, NUCB1, CD14, SPOCK2, TSHZ2, UBASH3B, GNG11, HNRNPU, TCF7L1, TMTC2, RALGPS2, DUSP1, CSNK2A2, RGCC, ATP2C1, POLR1B, CREB5, GON4L, USP9Y, PAPSS1, MGAT5, VPS41, SIPA1L2, MAN1C1, EIF2AK3, ZBED5, SMAD6, GPR146, MPP3, FCN3, CRIP2, ENAH, RHBDD1, TERF2, CTDSP2, RRM2B, SPATS2L, SPIDR, PCTP, CTNNAL1, NFAT5, RIPK2, PCDH15, ATP2A3, ZNF512, NFE2L2, PHF1, IGFBP7, RAB3GAP2, EIPR1, RABAC1, TPD52, DYNC2I1, DESI2, NUBP1, CEPT1, ZFAND5, CORO1C, PPP1R16B, SLCO2B1, SESN1, TMPO, CD81, PARP15, RASA1, SLCO1B3, RASIP1, GBE1, HIRA, SLC25A13, GMPR2, RTTN, NOL10, SERPINH1, BTBD9, MT1E, ROCK2, SYF2, HIF3A, VWF, C2CD5, CD36, SH3BP4, ZDHHC14, SEPTIN10, MGMT, DENND6A, RPS23, PLA2G4C, USP3, PTBP2, PRSS23, CHN1, SRSF5, GNG7, LIMS2, RNF217, DNAJC7, USP8, TULP4, SLX4IP, ST3GAL3, UBAP2, NCOR1, ARHGAP35, WTIP, ALG6, DDX3X, DIPK2A, MECP2, MBOAT2, ZBTB7A, STAG2, KDM5A, TMEM131, SLC49A4, MVB12A, PECAM1, RNASE1, CHD1L, TOX4, CD82, ELF1, TRAF2, TBCK, THBD, SAMTOR, CPQ, DDX10, PUM2, PREP, SYNDIG1, RPL35A, EPS15, OPA3, MALT1, EML4, PRKAG1, TGFBR2, H2AZ2, CD9, SKIL, FKBP5, THADA, LIMK2, ARHGDIA, RPS6KC1, PAN3, MAML3, ELF2, INPP5A, LAPTM5, CRYL1, KHDRBS2, CELF2, SUPT3H, RAB11B, SRRT, CSRP2, HACD3, ADA, LRRC49, SOD2, CASKIN2, SHROOM2, PCNT, AFAP1L1, ATP5PO, ZNF274, FLT1, MINDY4, MYRIP, COG6, WDPCP, MAP3K20, ASXL2, MX1, H2AC6, PAOX, ASH2L, DOCK2, BTF3, DAAM1, GADD45B, NFKB2, SH2B2, CPEB3, UTY, WIPI1, SH3RF1, NFYA, NRP1, FLNB, NT5C2, STRBP, GLG1, SMCHD1, HNRNPA1, CLEC2B, SERPINB9, DIAPH1, WFDC1, TSPAN4, RPS4X, SAMD8, ANO10, HNRNPR, HMG20A, PIK3R3, RIOK3, PRIMPOL, JMJD6, CYRIB, CADPS2, DAZAP1, FAXDC2, KIF1B, GNAI3, SP4, PGRMC1, TANC2, MANEA, RASGRP3, ZCRB1, PUM1, FRMD4B, ATG2B, IL7R, ANKH, SETDB2, RELB, CD58, NENF, SH3RF3, OPHN1, PPIA, PTPRJ, BPTF, PRKX, ATF4, TPM1, GALNT18, TMCC3, VPS36, ATP11A, PTGES3, FOXO3, PCF11, KANSL1, TMEM132C, RNF138, XRCC5, PNPT1, PPP2R2A, UBA52, ATP1A1, ELMO1, CYB561, USP22, MT-ND5, HEG1, DNM2, NNMT, CHIC2, MT-ATP6, RAB7A, CD47, STK17B, GMPS, COMMD10, ZNF318, SPECC1L, RYBP, RAD21, GCC2, HTRA1, SMC4, LMTK2, HDX, ZNF429, SLCO3A1, ZFC3H1, COP1, ZNF81, IFI44L, CDH5, ROBO4, IKZF1, DISC1, LEPR, RUBCN, NFKBIA, CPNE2, KAT7, LAMB2, TCF12, PTPN2, ACSL4, IQSEC1, YEATS2, FAM3C, TRAPPC10, PKP4, PRDM8, CCDC85A, MYO9B, PCNX1, IL1R1, ZNF704, SLC35D4, NUCB2, PTPRE, AXIN2, CUX1, ATP8A1, MAN1A2, ZFAND6, RBMS3, RPSA, SAMD4A, RBL1, ABHD6, KLHL8, CCNL1, EDN1, ENTPD4, CRIM1, BMS1, MAP3K1, RGMB, DNAJB1, RPL19, DLGAP4, PCSK5, TMEM87A, TSEN34, HUWE1, TOP2B, HIPK2, PLBD1, POLH, PKD1, RAI14, NISCH, CGAS, ANXA7, UTRN, JUNB, AUH, RESF1, GPRASP3, TERF2IP, PLCB1, CSPP1, PBX3, GTF2A2, CSRP1, TMTC1, EFNB1, JADE3, RREB1, XXYLT1, ADGRB3, SCP2, EGFR, DCBLD1, ETNK1, VIM, ZFP37, RPLP2, CTNNB1, CLEC3B, MBNL2, RAB5A, PRKAB1, DAB2, CFL1, TEX10, FNDC3B, ESYT2, ATXN1, FBXL20, STXBP6, CCT2, LUZP1, CGGBP1, JUN, SLTM, GPR137C, GMDS, HPS3, RIN3, PMEPA1, SNX25, CDK8, SMC1A, MT1X, EDIL3, KHDRBS3, LATS1, VPS37B, LCOR, ANKRD37, NEDD9, TOX3, MPHOSPH9, ABHD17B, STAT6, VRK2, RSRC1, STX17, KLF8, RNF152, TESC, RRAS2, CTSA, CX3CL1, IFIT1, UBE2G2, RPA3, PANK2, CIITA, ZNF506, GRB14, ATXN7L1, DIS3L2, MATR3, DDX60L, MT2A, FBXL4, DOCK11, RAB30, FAM91A1, NDRG4, NLRC5, ATAD2B, KALRN, APC, LPP, ADGRL3, RELCH, GABPA, ANAPC10, ANKZF1, XYLT1, PRKN, STARD3, FAR2, ANXA1, NHSL2, POGZ, ANO6, ITSN2, SSBP2, ST3GAL2, ADK, SRGN, SNTB1, FCHSD2, NOC3L, MYL12B, ZNF708, CALD1, DISP1, LARS1, TBC1D4, TBC1D8, SHISA5, RPS7, SUPT20H, TGFB1, FAM76B, CSNK1E, SOCS3, TPR, PTPRC, DLD, BAALC, GOLPH3, FOXO1, PTPN4, MXD1, ISM1, MECOM, TASP1, TNFRSF6B, ASCC1, ZNF384, TMEM100, AFTPH, SNX9, OSGIN2, DEPP1, FOXN2, ARHGAP18, TAOK1, SCMH1, SPRY1, LNPEP, PURA, NCKAP1L, MSRB3, DCK, SH3KBP1, USP15, HIF1A, KDM5C, NR3C2, LRRK2, CASP4, PDZD8, HDAC7, SP140, POMP, CHP1, OSBPL8, LRCH4, CYB5A, VIRMA, MIB1, SERTAD3, ZNF528, PDSS2, EEA1, EXOC4, GRIK4, UNC13B, NOL4L, BRI3, MYO10, DTX3L, CD46, STK39, SSH1, WDFY2, C2CD4B, GSTM4, DEDD, AUTS2, OTUD5, SEPTIN7, SENP7, SMARCA2, MPHOSPH8, FAM114A1, NCOR2, MDGA2, ERG, NR3C1, DGKE, N4BP1, NXN, ABLIM1, VPS35, MARCKS, SMG6, ITGA4, CNTRL, PPP1R10, CKAP5, ME2, MTURN, ADIRF, TRIM24

Column: ppat.1012456.s012.xlsx-Capillary-Unnamed_0
Genes (494): APP, RPS21, WSB1, ENO1, RPS14, TRIP10, NFKBIB, IFI30, ACTB, SNAP23, TAPBPL, RPS23, CSRNP1, SH3BP5, FERMT2, HDGFL3, TBX3, SOCS5, NDUFB2, MBNL1, PSMB8, IVNS1ABP, SNRK, HSPB8, ANXA6, RPL32, SERINC3, LTB, CA4, SLC30A7, IL4R, ATL2, BAZ1A, GAPDH, ARIH1, RPL18, CTNNA1, IRF1, RACK1, RABGEF1, ARHGEF10, RPS8, GBE1, RAPGEF4, GBP3, CD74, TNS1, PHACTR1, RPL35, ADH1B, HBB, SNRPG, FABP5, NOVA1, ARHGAP31, STARD3, AMOTL1, CRIP1, BAIAP2, MT-ND5, KIT, MAFF, LEPR, SMAD6, RPL10, STAT3, TSC22D2, ZBTB16, MEPCE, ENTPD1, SERINC1, FLNB, TNFRSF10B, CD38, SGK1, TSPAN14, PFDN5, ALPK1, EIF3F, CD34, ZNF518B, ARHGEF3, ERO1A, PLAAT3, EML1, MARCKS, ZFP36, ANKRD37, NFKBIA, HMGN3, COTL1, RGCC, IFIT1, BTG2, GCN1, CLIC2, RIGI, FAM89A, SOX17, MT-ND4, TAGLN, CHCHD2, RPS15, RIN2, CADPS2, KLF2, RALGAPA2, RPL6, VIPR1, SERPINB9, RPS24, DNAJB1, SLCO2A1, GRB14, MFAP4, RAB5A, RPL37A, VCL, ATP5PO, NXN, ARHGDIB, ATP5MG, PFN1, PPIA, MYO1E, KIAA1217, PZP, HNRNPA1, PICALM, MEF2C, MAP3K8, TRA2B, SNX29, ITIH5, MAN1A1, TBC1D10B, NFIC, RPL28, DISP1, ICAM1, ATP5F1E, MYO10, NABP1, STXBP1, EIF3K, ADORA2B, APLP2, JUNB, RPL26, ARHGAP18, PDE3B, RPL9, LIFR, MT1E, NET1, AHNAK, ANKRD44, TNFRSF10A, CLIC5, CTIF, PRKCH, EVA1B, SLFN5, RPS7, LAPTM5, BMP6, IFI27, NPM1, RAC2, FLT1, SCMH1, ACOX1, ARL5B, SDCBP, EIF3H, TIPARP, FKBP5, AOPEP, STXBP6, UBE2D3, SLPI, TMEM100, FAU, JUND, PTPRG, RBMS3, NUP98, AKAP12, TGFBR2, CD9, CD81, TRIM22, HSPA8, SREK1, GPRC5B, CAT, WWTR1, FAM171A1, EEF2, EPAS1, EMP2, PSME1, RPL12, LIMD2, KDM6B, PAK4, BAG3, PSMB9, TOX4, FAXDC2, KCNQ1, CSK, ECE1, IDO1, LRRC32, RPN1, ENG, PTPRK, TMCC3, CLDN5, CAVIN2, PIK3C2A, MT-ATP6, STK17A, LSP1, MT-CO2, IFIT3, FOS, SEPTIN6, RPL7, SRSF7, PTPN12, EEF1G, DNM3, RPS26, RASAL2, RPS13, RBPMS, EEF1A1, EXT1, SRSF5, YBX3, CLK1, CASP12, SORBS1, RPS4X, OSMR, DLC1, CYB561, PAM, QKI, RPS2, TUBB, NFKB1, CSNK1E, ABRACL, DOCK9, KBTBD2, PABPC1, GNA13, DEK, CD82, CCT3, FOSB, UBA52, RPL27A, DDX39A, MZT2B, ATP5F1A, BTG1, MEF2A, RPSA, RPS12, RPL23, CLEC1A, TCIM, SNX25, TANC1, CEBPD, COMMD6, APOE, WIPI1, EFNB1, AFDN, RPL4, RPS20, CALCRL, ACE, TMSB10, IGFBP4, PODXL, RPS5, H1-4, MCL1, LARGE1, RPL23A, PIM3, PLAAT4, TM4SF1, RPL19, SRSF10, S100A16, SLC6A4, EGR1, RPS29, STK3, MT-CYB, JCAD, RPL13A, NHERF2, SOCS3, MARCKSL1, RPL27, MX1, RPL35A, MT2A, BCLAF1, RPS11, ATP6V1G1, MCF2L, ARHGEF12, ZC3H10, PRKX, MGP, FRZB, DAB2, RPL15, BMPR2, LTC4S, DDX3X, GPBAR1, WFDC1, ZNFX1, PSME2, ACER3, ADGRB3, COX5A, FBL, ARL13B, KDM7A, SLF1, SSH1, SAMTOR, CD36, SMDT1, CD37, CNN2, VAMP8, RPL22, KPNA4, VWF, MYRIP, CD48, CCNL1, NR4A1, RPL10A, RPL39, RPS9, PRX, FOSL2, SEC61B, MRTFB, GPX1, MT-ND6, NXPE3, KLF9, TJP1, TMTC1, RGMB, ELOA, RPL38, TPRA1, RAPGEF5, C2CD4B, FSCN1, ABCC8, TPM1, ATF3, GALNT18, MT1X, SYNDIG1, GADD45B, ADCY4, HMBOX1, CD320, RPS16, COX7C, RPS6, TARS3, CD52, ARF4, RPS28, PML, GPX4, MYL9, ADGRF5, CEP85, GSN, RPS3, RPS4Y1, STC2, AFF3, HNRNPH2, TPST2, NISCH, RPL7A, VAV3, EIF1AY, CD46, PREX2, PNMT, RPLP1, RRP7A, ASAP1, ACVRL1, EMCN, GIMAP7, NTRK2, TRIM72, PPP1CA, OAZ1, RAP1B, TGM2, DDX5, EDN1, SLCO1B3, ETS1, PALM2AKAP2, IFI6, ROBO4, PRR13, PPFIBP1, IL6ST, CORO1A, RPS4Y2, SLC2A3, TNFRSF6B, SERTAD1, ERG, CYBA, PTPRC, RPS6KA2, PCDH17, NME2, GATA2, ETS2, TRIB1, SERPINH1, EEF1B2, KANK3, FAR2, RPS17, ID1, ZDHHC14, ADIRF, RPLP2, SPRY1, PCF11, FLNA, RPL5, RPL8, MINDY4, RPL13, ATP5F1B, GPR146, SVIL, TGFBR3, SPTBN1, CLEC3B, TMEM87A, BBS9, AMZ2, PTPRCAP, PMAIP1, APOD, NSA2, NUDT3, PLSCR1, KHDRBS3, NRP1, MCTP1, RRP12, PARK7, RPS3A, JUN, RPL3, GPSM3, RASIP1, TXNIP, SLC25A6, DDIT4, TFPI, EVA1C, EIF3M

Column: ppat.1012456.s012.xlsx-Capillary_aerocyte-Unnamed_0
Genes (203): RPS21, LPL, STARD3, PTK2, PDIA5, GPR146, TAGLN, CREG1, AREG, GSN, TEK, BTG2, KLF2, HES1, MFGE8, MSMO1, TARS3, RPL35, SLC12A2, CSNK1E, AFF3, ZNF816, TANC1, NR4A1, NDRG4, TNFRSF10A, TCIM, ZFP36L1, IFIT1, SAMTOR, AKR1B1, RPSA, NTN4, PSME1, JUNB, TCEAL9, CALR, CYP2J2, ACTG1, CDKN1A, MT-CO2, SLIRP, KLF10, BHLHE40, EFNB1, CLEC14A, VWF, GBP3, MT-ND4L, GPRC5B, MINDY4, TRA2B, APOD, MT-ND2, S100A16, YBX3, ATP5F1B, PSMB10, MT-ATP8, SOX17, TGM2, PSMB9, MAFF, PRKX, RPS24, SERPINH1, ZFP36, ST3GAL1, PSME2, VAMP5, NTRK2, FOSB, CD69, MAP3K8, CD9, RPS20, RBPMS, EGR1, NFKBIA, LTC4S, GPBAR1, GPX1, MT-ND4, ACOX1, FABP5, PFN1, IDO1, NOSTRIN, FDFT1, HMGCS1, CD74, SERPINB1, NXPE3, SLPI, DYNLL1, STXBP1, GNAI1, SOCS3, LRRK1, CCNL1, CXCL3, STAT3, MCL1, KIAA1217, ETS2, AFDN, ICAM1, HBB, NABP1, SH3BP5, CADPS2, ERO1A, RPN2, TIPARP, BCL3, RPL28, RPS4Y1, MRFAP1, RAB11FIP1, PSMB8, FOS, CHCHD10, HLX, MT-CO3, MT-ND3, CEBPD, MYO1E, PCSK5, MT1X, HSPB8, SERPINE1, SERTAD1, TUBB6, CLDN5, ERG, DOCK9, RAPGEF4, ZC3H10, ANKRD44, RGCC, MYL9, ZC3H12A, PSD3, PLAU, INSIG1, GADD45B, CSRNP1, IFI30, TMSB10, CRIP1, RPL19, MT2A, RPL37A, ADORA2B, PDIA3, RPL23A, C11orf96, B4GALT5, PLEKHG1, MCC, CCN1, GAB1, EML1, RPS8, MT-CO1, FGR, TNFSF10, TSPAN13, MT-ATP6, FTH1, RPS2, HSPH1, ARF4, PNMT, ADAMTS1, MT1E, BEX1, HOOK1, ADIRF, LAMTOR5, TPD52L1, PDE3B, MBOAT2, NET1, RPS4Y2, ZBTB16, SRSF5, SLC2A3, S1PR1, ATF3, IFI6, TNFRSF6B, FKBP5, TMTC1, TPRA1, MDGA2, TXNIP, GBP7, MEPCE, TIMP4, FOSL2, DDIT4, USE1
